Gene lists read by software from the paper's tables and supplementary files (Rummagene). Names were converted to human gene symbols, whatever the organism studied; row order is not kept.

Genes (7): CMKLR1 CACNG6 RLN1 NSG2 SDK1 MRPL52 RAPGEF2
Column: pone.0061253.s005.docx-0-Left_Gene
Caption: in Table 2. The imputed SNPs with the highest significance levels are listed in **Table S1**  Italian top 8 imputed SNP list. (DOCX)  Click here for additional data file

Genes (8): CDIN1 CD274 FSTL5 MSX2 LRP10 FOXK1 VSTM1 FICD
Column: pone.0061253.s005.docx-0-Right_Gene
Caption: in Table 2. The imputed SNPs with the highest significance levels are listed in **Table S1**  Italian top 8 imputed SNP list. (DOCX)  Click here for additional data file

Paper: PMC3634031
